Paper: PMC11761649 (part 1 of 2)
Source: Rummagene, which extracts columns of genes from supplementary tables. Genes are given as human symbols even where the study used another organism, and not in the table's order.

Column: media-2.xlsx-supplementary_table_4-Unnamed_2
Genes (77): ABCB6, ABCC2, ABHD4, AIFM2, AKR1B1, AKR1B10, AKR1B15, AKR1C1, AKR1C3, ALDH3A1, ALDH3A2, ASF1A, ASNS, B4GALNT1, CBR1, CBR3, CHAC1, CYP4F11, CYP4F3, DGKG, DPPA2, EPHX1, F2RL2, FECH, FTH1, FTL, G6PD, GCLC, GCLM, GLA, GPR135, GPX2, GSR, IGFBP3, JAKMIP3, KIAA0319, L3HYPDH, MAFG, MAP2, ME1, MPP3, NLN, NQO1, NRG4, NUMBL, OSGIN1, OSTF1, PANX2, PARL, PCSK6, PCSK9, PFN2, PGD, PIR, PTGR1, REEP1, RPL22L1, SCARA3, SHISA2, SLC15A1, SLC1A4, SLC7A11, SQSTM1, SREBF1, SRXN1, STC2, SYK, TALDO1, TET1, TKT, TSKU, TSPAN7, TXNRD1, UCHL1, UGDH, UGT1A6, UNKL

Column: media-2.xlsx-supplementary_table_5-Unnamed_2
Genes (79): ABCC2, ABHD4, AKR1B1, AKR1B10, AKR1B15, AKR1C1, AKR1C3, ALDH3A1, ALDH3A2, ASF1A, ASNS, B4GALNT1, BCL2L11, CBR1, CBR3, CHAC1, CYP4F11, CYP4F3, DGKG, DPPA2, EPHX1, F2RL2, FTH1, FTL, FZD7, G6PD, GCLC, GCLM, GLA, GPR135, GPX2, GSR, IGFBP3, IMPACT, JAKMIP3, KIAA0319, L3HYPDH, LRP8, MAFG, MAP2, ME1, MPP3, NQO1, NRCAM, NRG4, NUMBL, OSGIN1, OSTF1, PALLD, PANX2, PCSK6, PCSK9, PFN2, PGD, PIR, PNPLA4, PRR5, PTGR1, RABL3, RPL22L1, SCARA3, SHISA2, SLC1A4, SLC6A6, SLC7A11, SQSTM1, SREBF1, SRXN1, STC2, STYK1, SYK, TALDO1, TET1, TKT, TSKU, TSPAN7, TXNRD1, UGDH, UGT1A6

Column: media-2.xlsx-supplementary_table_9-Unnamed_2
Genes (1249): AADAC, AAK1, AARS1, ABCA2, ABCA3, ABCB6, ABCC3, ABCD3, ABHD14B, ABLIM3, ABTB1, ACAA2, ACAD10, ACAT2, ACE, ACLY, ACSF2, ACTA2, ACTG1, ACTR1B, ACVR2B, ACY1, ADAM8, ADD2, ADGRA3, ADI1, ADIPOR2, ADPRHL1, ADRB2, AFAP1, AGFG1, AGL, AGRN, AGTRAP, AKAP12, AKR1B1, AKR1B10, AKR1C1, AKR1C2, AKR1C3, ALAS1, ALDH1A3, ALDH3B1, ALDH5A1, ALDOA, ALKBH5, AMD1, AMIGO2, AMOTL2, AMPD2, ANKRD1, ANKRD22, ANKRD33B, ANKRD52, ANKRD54, ANLN, ANO1, ANOS1, ANXA2, ANXA4, AOX1, AP2S1, AP3S2, APEX2, APLP2, APOBEC3B, APP, ARFIP2, ARG2, ARHGAP22, ARHGAP26, ARHGAP35, ARHGEF28, ARHGEF40, ARIH2, ARL14, ARL2, ARL4A, ARL4C, ARPC2, ARPIN, ARSD, ARSJ, ARTN, ASAH1, ASB1, ASB13, ASF1A, ASNS, ASS1, ATAD3B, ATF6B, ATG16L2, ATG2A, ATG3, ATP5F1B, ATP5MC2, ATP5MC3, ATP6AP2, ATP9A, ATRAID, ATXN3, AURKA, AXL, B2M, B4GALNT3, BACC1, BACE2, BAG1, BAG6, BAHCC1, BAK1, BAZ1A, BBOF1, BBS1, BBS10, BCAM, BCAT1, BCCIP, BCL9, BHLHA15, BICC1, BLTP3B, BMF, BMP2K, BRD3, BRI3, BRMS1, BTF3, BUB1, BUD23, C11orf24, C12orf57, C19orf33, C1QBP, C1QTNF1, C1orf116, C3, C5, C6orf120, CALM2, CAMK2N1, CAMLG, CAPG, CAPNS1, CASD1, CATSPER1, CBLC, CBR1, CBX1, CBX7, CCDC78, CCL20, CCNA2, CCNB1, CCNC, CCND1, CCND3, CCNF, CCNH, CCNYL1, CCSAP, CCT2, CCT4, CCT5, CCT7, CD22, CD47, CD55, CD59, CD68, CDC20, CDC25A, CDC26, CDC42SE1, CDC50B, CDC6, CDCA7L, CDH1, CDK19, CDK2AP1, CDK5RAP3, CDKN3, CDS1, CELSR3, CENPA, CENPW, CEP57, CEP68, CETN2, CFAP263, CFAP68, CHKB, CHMP1B, CHMP2A, CHMP3, CHMP4A, CHMP4C, CHORDC1, CHST11, CHUK, CHURC1, CIAPIN1, CIB2, CINP, CIP2A, CIRBP, CKS2, CLCN4, CLCN7, CLIP2, CLPTM1L, CMC2, CMTM3, CNN3, CNNM3, CNPY3, COASY, COL17A1, COL6A2, COMMD6, COQ8A, CORO1C, COX11, COXFA4L3, CPNE2, CPNE7, CPOX, CPT1A, CRABP2, CRBN, CREB3L4, CREBL2, CRTAP, CRYBG2, CSE1L, CSNK1G3, CSRP2, CSTF2, CTDSP1, CTNND1, CTR9, CTSA, CTSC, CTSF, CTSO, CTSS, CTSV, CUEDC2, CUL7, CUL9, CUTC, CUX1, CYB5B, CYB5D2, CYBRD1, CYFIP1, CYP2U1, CYP4F3, DACT2, DARS2, DBF4, DBI, DBNDD2, DCAKD, DCBLD2, DCTD, DCUN1D5, DDHD1, DDIT4, DDX1, DDX59, DEAF1, DEF8, DENND3, DEPDC1B, DESI2, DFFA, DGAT2, DGKD, DGLUCY, DHCR24, DHCR7, DHRS12, DHRSX, DHX29, DHX37, DLGAP5, DNA2, DNAH10, DNAH5, DNAJB11, DNAJC14, DNMBP, DNMT3B, DOCK1, DOCK9, DONSON, DPH1, DPH5, DPP7, DPYSL2, DPYSL3, DSCC1, DUSP10, DUSP6, DVL2, DYSF, EAF1, EAPP, EBNA1BP2, ECI2, ECT2, EEF1A1, EEF1G, EEF2, EFCAB13, EFEMP2, EFHC1, EFHD2, EFL1, EFNB2, EGLN1, EI24, EIF2B1, EIF2S2, EIF3B, EIF3E, EIF3F, EIF3H, EIF3I, EIF3L, EIF4B, EIF4G1, EIF4G2, EIF4H, ELK3, ELOF1, ELOVL6, ELP1, EML4, EMP1, ENAH, ENO1, ENTPD4, EPGN, EPHX1, EPN3, ERAP1, ERBB2, EREG, ERFE, ERLEC1, ERLIN2, ERMAP, ERP29, ESM1, ETFA, ETHE1, ETS2, EVC, EXOC3, EXOC4, EZH1, F2R, F8, FAAH, FAM111A, FAM120A, FAM149B1, FAM167A, FAM199X, FAM234A, FAM3C, FAM91A1, FANCD2, FARP1, FBXL20, FBXO25, FBXO32, FBXO45, FCGRT, FCHSD1, FECH, FERMT1, FERRY3, FGD4, FGFBP1, FHOD3, FIBP, FIS1, FJX1, FKBP10, FKBP14, FKBP4, FKBP9, FLNC, FLOT1, FMNL1, FN1, FOXK1, FOXM1, FRAT2, FRMD6, FRRS1, FSCN2, FTSJ3, FUCA1, FUT8, FZD1, G6PD, GAA, GAB2, GABARAP, GADD45B, GALE, GALNT10, GALNT11, GAPDH, GAREM2, GARS1, GAS6, GASK1B, GATAD1, GCLM, GDA, GFPT2, GIGYF1, GINS1, GINS3, GJA1, GLA, GLO1, GLOD4, GLRX3, GLRX5, GNAS, GNB1L, GNG11, GNG4, GNG5, GNPTG, GOLM1, GOT2, GPAA1, GPAT3, GPBP1L1, GPC1, GPC4, GPI, GPNMB, GPSM2, GPT2, GPX4, GRAMD4, GRN, GSAP, GSDME, GSN, GSPT1, GSR, GTF2A2, GTF2H5, GULP1, GUSB, GYS1, H3C13, H6PD, HAGHL, HARS1, HASPIN, HAUS1, HAUS2, HBEGF, HBP1, HBS1L, HCFC1R1, HDAC3, HDAC5, HDAC9, HDDC3, HDHD3, HEATR3, HEBP2, HEXA, HGSNAT, HHAT, HIBADH, HIGD1A, HK2, HKDC1, HLA-B, HLA-C, HMGA2, HNRNPA1, HNRNPC, HNRNPH1, HOXD8, HSD17B10, HSD17B8, HSPA14, HSPA4, HSPA9, HSPB8, HSPBAP1, HSPH1, HYCC1, IFI27, IFI27L2, IFNGR2, IFRD1, IFT122, IFT140, IFT172, IFT38, IFT80, IGF1R, IGF2BP2, IKBKE, IL23A, IL31RA, IL37, ILF2, ILRUN, IMPACT, ING4, INHBA, INPP4B, INPP5K, INTS8, IPO9, IQGAP1, IRAK1, IRAK2, IRF5, IRS2, ISCA1, ISG20, ISYNA1, ITFG1, ITGA6, ITGB1, ITGB2, ITGB4, ITGB5, ITGB8, ITM2B, ITPR1, ITPR3, ITPRIPL2, ITSN1, JAG1, JMJD6, JPT1, KALRN, KANK2, KAT14, KAT2B, KBTBD11, KBTBD8, KCMF1, KCTD7, KDM5B, KDSR, KHNYN, KIAA0319L, KIAA0513, KIF20A, KIF27, KITLG, KLF11, KLF13, KLHDC2, KLHL21, KLHL22, KLHL5, KLHL9, KNSTRN, KPNA2, KPNA3, KPNB1, KRT5, KRT7, KYNU, LAMA3, LAMB3, LAMC2, LAMP1, LAMTOR3, LAPTM4A, LCN2, LDHA, LDHB, LDLR, LETM1, LGALS3, LIF, LIG4, LOC102724023, LOXL4, LRIG3, LRP11, LRP8, LRR1, LRRC41, LRRC59, LRSAM1, LSM12, LTAP1, LTBP2, LTBP4, LYN, LZTFL1, MACROH2A1, MAFF, MAGEA12, MAIP1, MALL, MALT1, MAN1B1, MANBA, MAOA, MAP2K6, MAPK11, MAPK12, MARS1, MARVELD1, MAU2, MAVS, MBLAC2, MBTPS1, MCRIP1, ME1, MEAF6, MED27, MEGF6, MELTF, METAP2, METTL2B, METTL9, MFGE8, MFN2, MFSD6, MGAT4B, MIF4GD, MIMS2, MIX23, MLF2, MLKL, MLLT11, MLLT6, MMD, MOB2, MOCOS, MOCS2, MOSMO, MPND, MPP1, MRC2, MRFAP1, MRPL19, MRPL20, MRPL3, MRPL37, MRPL39, MRPL47, MRPS15, MRPS33, MRS2, MSH3, MSLN, MT2A, MTA2, MTCH2, MTHFD1, MTMR1, MTMR2, MTRR, MTURN, MUTYH, MVK, MYBL2, MYC, MYH15, MYH9, MYL12A, MYL12B, MYO1B, MYO1C, MYO1D, MYO5C, MYOM3, NAA15, NAA50, NABP2, NAGLU, NANS, NAP1L1, NAPRT, NBR1, NCAPD3, NCAPG2, NCEH1, NCOA4, NCSTN, NDRG3, NDUFA6, NDUFA9, NDUFAB1, NDUFB8, NECTIN1, NEDD4L, NEIL3, NEK2, NEK9, NET1, NFE2L3, NFKB2, NFKBIZ, NICN1, NIPA2, NIPSNAP1, NIT2, NKX1-2, NMB, NME1, NOP53, NOP56, NPAS2, NPC2, NPDC1, NPEPL1, NPHP3, NPLOC4, NQO1, NRBP1, NRBP2, NSF, NSMCE1, NSMF, NSUN2, NT5DC4, NT5E, NUB1, NUDC, NUDCD3, NUMA1, OGFOD3, OIP5, OMA1, OPLAH, OPTN, ORC3, ORC6, OSGIN1, P2RX4, P2RY2, P3H4, P4HTM, PABPC1, PACS2, PALLD, PALS1, PAN2, PAPOLA, PAQR4, PAQR5, PARD6B, PARP3, PARP4, PATZ1, PAWR, PCSK6, PDCD4, PDE7A, PDK1, PDK2, PDP1, PDZK1IP1, PERP, PEX1, PEX10, PEX11G, PFKL, PFKM, PGAM1, PGAM5, PGAP2, PGAP3, PGBD1, PGK1, PGLS, PHACTR2, PHGDH, PHTF2, PHYH, PI3, PIBF1, PIEZO1, PIGC, PIGM, PIGP, PIGT, PIGV, PIK3R2, PIK3R3, PIP4K2A, PITRM1, PITX1, PKM, PKN1, PKP2, PLA2G4C, PLAU, PLD2, PLEKHA8, PLEKHB1, PLK1, PLK3, PLOD2, PLPP6, PLRG1, PLSCR1, PLSCR4, PLXND1, PMEPA1, PNP, POGLUT2, POLD4, POLR3G, PORCN, PPARG, PPME1, PPOX, PPP1CC, PPP1R15A, PPP1R15B, PPP1R3E, PPP2R1B, PPP6C, PPRC1, PRAME, PRDX1, PREB, PRELID1, PRKAR2A, PRKCSH, PRMT2, PROCR, PROS1, PRPF6, PRPS1, PRSS12, PSAP, PSAT1, PSMA2, PSMA4, PSMB2, PSMB5, PSMC1, PSMC4, PSMD11, PSMD12, PSMD2, PSMD5, PSME2, PSME3, PSRC1, PTGR1, PTK7, PTPA, PTPN9, PTPRA, PTPRK, PTPRM, PTPRU, PTTG1, PTTG1IP, PXDC1, PXDN, QARS1, R3HDM1, R3HDM2, RAB13, RAB40B, RAB4A, RAB5IF, RAB8A, RABGGTA, RABL2B, RAC3, RACK1, RAF1, RALGDS, RAN, RAP1GAP2, RASA1, RBL2, RBM3, RBM4B, RDH11, REEP5, REEP6, REPS2, RETREG2, RETREG3, RGCC, RGL2, RGS10, RGS2, RHPN1, RIC1, RIMS2, RINL, RINT1, RMI2, RNF123, RNF135, RNF170, RNMT, ROBO1, RP1, RPL10, RPL10A, RPL12, RPL13, RPL13A, RPL14, RPL15, RPL17, RPL18A, RPL19, RPL21, RPL22, RPL23, RPL23A, RPL26, RPL27A, RPL29, RPL3, RPL30, RPL31, RPL34, RPL35A, RPL36, RPL36A, RPL37, RPL37A, RPL4, RPL5, RPL7, RPL7A, RPLP0, RPS11, RPS12, RPS18, RPS25, RPS26, RPS27, RPS4X, RPS6, RPS6KA2, RPS6KA5, RPS8, RPS9, RRM2B, RRP36, RXRB, S100A14, S100A16, SACK1D, SAP130, SAP30, SCO1, SDC3, SDCCAG8, SDHAF3, SDHB, SEC11A, SECISBP2, SEH1L, SELENOI, SELENON, SELENOS, SEMA3D, SEMA4F, SERF2, SERINC1, SERINC3, SERPINA1, SESN2, SFI1, SFN, SFR1, SFT2D3, SFXN1, SGK1, SGO2, SGSM2, SH3BP1, SH3GLB2, SH3KBP1, SH3TC2, SHCBP1, SHMT2, SIAH2, SIPA1L2, SIRT5, SKA1, SKA2, SKA3, SKP2, SLAIN2, SLC11A2, SLC20A2, SLC24A1, SLC25A12, SLC25A30, SLC25A44, SLC25A5, SLC25A6, SLC26A2, SLC2A11, SLC31A1, SLC33A1, SLC35A5, SLC35B2, SLC35D2, SLC35E2B, SLC38A10, SLC39A8, SLC41A1, SLC41A3, SLC66A3, SLC6A14, SLC6A15, SLC6A6, SLC9A2, SLC9A7, SLCO1B3, SLITRK6, SLU7, SMAP2, SMARCA2, SMIM19, SMURF2, SNX25, SORCS2, SOWAHB, SOX15, SOX9, SPAG5, SPATA20, SPINT1, SPOCK1, SPP1, SPRY2, SPTBN2, SPTLC2, SRA1, SRD5A1, SREBF2, SRP68, SRP72, SRPX, SRSF1, SRSF4, SRSF9, SRXN1, SSRP1, ST13, ST6GAL1, STAC, STAT2, STAT5A, STAT6, STIP1, STK31, STRA6, STRAP, SUCLA2, SUGT1, SUMF1, SUMF2, SVIL, SYF2, SYNJ2, SYTL3, TAF11, TAF2, TAF5, TANGO6, TAPBP, TARS1, TBC1D14, TBC1D15, TBC1D5, TBC1D9, TCAF1, TCEAL4, TCERG1, TCF25, TCFL5, TCIRG1, TCTN1, TDG, TENT5B, TFAP2A, TFRC, TGFBI, TGFBR2, TGFBR3, THAP9, THBS3, THOC6, THSD4, TIAL1, TIGAR, TIMM10B, TIMM17A, TIMP2, TK2, TKFC, TM2D1, TM4SF1, TMBIM4, TMC4, TMCO4, TMED5, TMEM106B, TMEM123, TMEM126A, TMEM14C, TMEM181, TMEM230, TMEM35B, TMEM43, TMEM50A, TMEM94, TMOD2, TMPO, TMSB4X, TMTC4, TNFAIP3, TNFRSF11B, TNFSF12, TNPO3, TNS3, TOM1L2, TOMM20, TOMM5, TOMM7, TOP3A, TOP6BL, TP53, TPCN1, TPI1, TPMT, TPRA1, TPT1, TRADD, TRAF4, TRAPPC6A, TRIM13, TRIM16, TRIM6, TRIM65, TROAP, TRPC1, TSC2, TSC22D1, TSLIG3A, TSNARE1, TSTD1, TTLL1, TUBG1, TYMP, UBA7, UBE2D2, UBE2M, UBE2Q2, UBE4B, UBFD1, UCHL3, UGCG, UGDH, UGP2, UHRF2, ULK1, ULK2, UPP1, UQCRC2, UQCRFS1, USO1, USP11, USP16, USP20, USP39, UTP25, VAMP3, VARS2, VCF1, VDAC1, VDAC3, VEGFA, VIM, VMA22, VNN1, VPS52, VPS9D1, WARS1, WASHC2A, WDR11, WDR19, WDR31, WDR45, WDR48, WDR5B, WDR6, WDR81, WIPI2, WRAP53, WWC3, XPC, XPO6, XPOT, YARS1, YARS2, YKT6, ZBED1, ZBED8, ZBTB8A, ZC3H10, ZC3H7B, ZFP62, ZFP91, ZMPSTE24, ZNF181, ZNF185, ZNF268, ZNF333, ZNF33B, ZNF362, ZNF512, ZNF550, ZNF554, ZNF76, ZNG1E, ZRANB1

Column: media-2.xlsx-supplementary_table_10-Unnamed_2
Genes (1014): AADAC, AAK1, AARS1, ABCA2, ABCA3, ABCB6, ABCC3, ABCD3, ABHD14B, ABHD2, ABLIM3, ACAA2, ACAD10, ACAT2, ACE, ACLY, ACO2, ACSF2, ACTR1B, ACVR2B, ACY1, ADD2, ADGRA3, ADI1, ADIPOR2, ADPRHL1, ADRB2, AGFG1, AGTRAP, AHCYL1, AKAP12, AKR1B1, AKR1B10, AKR1B15, AKR1C1, AKR1C2, AKR1C3, ALAS1, ALDH1A3, ALDH5A1, ALDOA, ALKBH5, ALPK3, AMIGO2, AMOTL2, AMPD2, ANKRD1, ANKRD33B, ANKRD52, ANKRD54, ANO1, ANOS1, ANTXR1, ANXA10, ANXA2, AOX1, AP1G1, AP2S1, AP3S2, APEX2, APOBEC3B, APP, ARFIP2, ARG2, ARHGAP22, ARHGAP35, ARHGEF28, ARHGEF40, ARIH2, ARL14, ARL2, ARL4C, ARL6, ARPC2, ARPIN, ARSD, ARSJ, ARTN, ASB1, ASB13, ASNS, ASS1, ATAD3B, ATG16L2, ATG9A, ATOSB, ATP5F1B, ATP5MC2, ATP5MC3, ATP6AP2, ATP9A, ATRAID, ATXN3, AURKA, AXL, B2M, B4GALNT3, BACC1, BACE2, BAG1, BAG6, BAHCC1, BAK1, BBS1, BBS10, BCAM, BCAT1, BCCIP, BCL9, BHLHA15, BICC1, BMP2K, BRI3, BRMS1, BTF3, BUB1, BUD23, C11orf24, C12orf57, C19orf33, C1QBP, C1QTNF1, C3, C5, CALM2, CAMK2N1, CAPG, CASD1, CASK, CATSPER1, CBR1, CBX1, CBX7, CCL20, CCNA2, CCNB1, CCNC, CCND1, CCND3, CCNH, CCNYL1, CCT4, CCT5, CCT7, CD22, CD55, CD59, CD68, CD69, CDC20, CDC42SE1, CDCA7L, CDH1, CDH2, CDK2AP1, CDK5RAP3, CDK8, CDKN3, CDS1, CELSR3, CEP57, CEP68, CFAP68, CFL2, CHMP1B, CHMP2A, CHMP4A, CHMP4C, CHORDC1, CHUK, CHURC1, CIAPIN1, CIB2, CINP, CIP2A, CITED4, CLCN7, CLPB, CLPTM1L, CMTM3, CNN3, CNNM3, CNOT10, CNPY3, COASY, COL17A1, COL18A1, COL5A2, COL6A2, COMMD6, COQ8A, CORO1C, COX11, COXFA4L3, CPNE2, CPNE7, CPOX, CPT1A, CRABP2, CREB3L4, CRTAP, CRYBG2, CSNK2A1, CTNND1, CTSA, CTSC, CTSF, CTSL, CTSO, CTSS, CUEDC2, CUL7, CUL9, CUTC, CUX1, CYB5D2, CYBRD1, CYFIP1, CYP2U1, CYP4F11, CYP4F3, DARS2, DBI, DBNDD2, DCAKD, DCBLD2, DCTD, DCUN1D5, DDIT4, DEAF1, DESI2, DGKD, DGLUCY, DHCR24, DHCR7, DHRS12, DHRSX, DHX29, DMAC1, DMKN, DNAH10, DNAH5, DNAJB11, DNAJB5, DNAJB6, DNMBP, DNMT3B, DOCK1, DOCK9, DPH5, DPP7, DPYSL3, DTL, DUSP10, DUSP6, DVL2, DYSF, EAF1, EAPP, ECT2, EEF1A1, EEF1G, EEF2, EFCAB13, EFHC1, EFHD2, EFL1, EGLN1, EGLN3, EIF2B1, EIF2S2, EIF3B, EIF3E, EIF3F, EIF3H, EIF3L, EIF4B, EIF4G1, EIF4G2, EIF4H, ELK3, ELOF1, ELP1, EML4, EMP1, ENAH, ENC1, ENO1, ENTPD4, EPGN, EPHX1, EPN3, ERAP1, EREG, ERFE, ERLEC1, ERLIN2, ERMAP, ERP29, ESM1, ETFA, ETHE1, ETS1, ETS2, EVC, EXOC4, EXOSC6, EZH1, F2R, FAAH, FAM120A, FAM149B1, FAM167A, FAM171A1, FAM199X, FAM234A, FAM3C, FAM91A1, FARP1, FAT3, FBXO32, FBXO4, FBXO45, FCGRT, FECH, FERMT1, FERRY3, FGD4, FGFBP1, FHOD3, FIBP, FIS1, FKBP10, FKBP14, FKBP4, FKBP9, FLNC, FLOT1, FMNL1, FN1, FOXA1, FOXK1, FRMD6, FRRS1, FTSJ3, FUCA1, FUCA2, FUOM, FUT8, FZD1, G6PD, GAA, GAB2, GALE, GALNT11, GAPDH, GARS1, GAS6, GASK1B, GATAD1, GCLM, GDA, GFPT2, GIGYF1, GINS3, GJA1, GLA, GLO1, GLOD4, GLRX3, GLRX5, GNAS, GNB1L, GNG11, GNG4, GNPTG, GOT2, GPAA1, GPAT3, GPC1, GPC4, GPI, GPNMB, GPSM2, GPX2, GPX4, GRB2, GRN, GSAP, GSDME, GSPT1, GSR, GTF2A2, GTF2H5, GULP1, GUSB, GYS1, H3-3A, H6PD, HAUS4, HBEGF, HCFC1R1, HDAC3, HDAC5, HDAC9, HDDC3, HEXA, HGSNAT, HHAT, HIBADH, HIGD1A, HK2, HKDC1, HLA-B, HMGA2, HMGN2, HNRNPA1, HSD17B10, HSPA14, HSPB8, HSPH1, HTR1D, HYCC1, IFNGR2, IFRD1, IFT122, IFT140, IFT38, IFT57, IL31RA, IL37, IL7R, ILF2, IMPACT, ING4, INHBA, INPP4B, INPP5K, INTS14, INTS8, IQGAP3, IRAK2, ISCA1, ISYNA1, ITGA6, ITGB1, ITGB2, ITGB4, ITGB5, ITGB8, ITPR1, ITPR3, ITPRIPL2, ITSN1, JADE2, JMJD6, JPT1, KAT2B, KBTBD11, KCMF1, KCTD7, KDM1A, KDSR, KHNYN, KIAA0319L, KIAA0513, KIAA1549L, KIF27, KITLG, KLF13, KLHL12, KLHL21, KLHL22, KLHL36, KLHL5, KNSTRN, KPNA2, KPNA3, KPNB1, KRT17, KRT5, KRT7, KYNU, LAMA3, LAMB3, LAMC2, LAMP1, LAMTOR3, LCN2, LDHA, LDHB, LDLR, LETM1, LGALS3, LIF, LIG4, LOXL4, LPCAT3, LRIG3, LRP11, LRRC3, LRRC59, LRSAM1, LSM12, LTAP1, LTBP2, LTBP4, LYN, MACROD1, MACROH2A1, MAFF, MALL, MAOA, MAP2K6, MARS1, MAU2, MBLAC2, MBNL1, MBTPS1, ME1, MEGF6, MEGF8, MELTF, MFSD6, MGAT5B, MIF4GD, MIMS2, MLF2, MLKL, MLLT11, MLLT6, MMD, MOB2, MOCS2, MOSMO, MPP1, MRC2, MRFAP1, MRPL20, MRPL22, MRPL3, MRPL39, MRPL47, MSLN, MT2A, MTA2, MTCH2, MTMR2, MTURN, MUTYH, MVK, MYBL2, MYC, MYH15, MYH9, MYL12A, MYL12B, MYO1B, MYO1C, MYO1D, MYO5C, NAA50, NABP2, NANS, NAP1L1, NAPRT, NBR1, NCAPD3, NCAPG2, NCEH1, NCOA4, NCOA5, NDRG3, NDUFA6, NDUFAB1, NECTIN1, NEDD4L, NET1, NFE2L3, NINJ1, NIPA2, NIPSNAP1, NIT2, NKX1-2, NMB, NOP53, NOS3, NPC2, NPDC1, NPEPL1, NQO1, NRBP1, NRBP2, NRG4, NSF, NSMCE1, NSUN2, NT5E, NT5M, NUAK1, NUB1, NUMA1, OGFOD3, OIP5, OMA1, OPLAH, OPTN, ORC3, OSGIN1, OXSR1, P2RY2, P3H2, P4HA1, P4HA2, PABPC1, PACS2, PALLD, PALS1, PAPOLA, PAQR4, PAQR5, PARD6B, PARP4, PARVA, PATZ1, PAWR, PCSK5, PCSK6, PDCD4, PDE7A, PDK1, PDP1, PDZK1IP1, PERP, PEX10, PEX11G, PFKM, PGAM1, PGAM5, PGAP3, PGK1, PGLS, PHACTR2, PHGDH, PHTF2, PI3, PIBF1, PIEZO1, PIGM, PIGV, PIK3R2, PIK3R3, PITRM1, PKM, PKN1, PKP2, PLA2G4A, PLAU, PLEKHA8, PLEKHB1, PLK3, PLOD2, PLPP6, PLRG1, PLS1, PLSCR1, PLXNA1, PLXND1, PMEL, PMEPA1, PMVK, PNP, POGLUT2, POLR3G, PORCN, PPME1, PPOX, PPP1CC, PPP1R15A, PPP1R15B, PPP2R1B, PPP6C, PRAME, PRDX1, PREB, PRELID1, PRICKLE2, PRKAR2A, PRMT2, PRPF6, PRSS12, PSAP, PSAT1, PSMA2, PSMA4, PSMC1, PSMC2, PSMD11, PSMD12, PSMD2, PSMD5, PSME2, PSME3, PTGR1, PTK7, PTPA, PTPN13, PTPN9, PTPRA, PTPRK, PTPRU, PTTG1, PTTG1IP, PXDC1, PXDN, QARS1, R3HDM1, RAB30, RAB40B, RAB4A, RAB5IF, RABGGTA, RAC3, RACK1, RAN, RAP1GAP2, RBM3, RDH11, REEP5, REPS2, RETREG2, RETREG3, RGCC, RGS10, RIC1, RIMS2, RINL, RMI2, RNF135, RNMT, ROBO1, RP1, RPL10, RPL10A, RPL12, RPL13, RPL13A, RPL14, RPL15, RPL17, RPL19, RPL21, RPL23, RPL23A, RPL26, RPL27A, RPL29, RPL3, RPL30, RPL31, RPL34, RPL35A, RPL36, RPL36A, RPL37, RPL37A, RPL4, RPL5, RPL6, RPL7, RPL7A, RPLP0, RPS11, RPS18, RPS25, RPS27, RPS4X, RPS6, RPS6KA2, RPS6KA5, RPS8, RPS9, RRP36, RSAD2, RXRB, S100A14, S100A16, SAAL1, SACK1D, SAMTOR, SCNN1A, SCYL2, SDC3, SDCCAG8, SDHB, SEC11A, SEC61B, SECISBP2, SELENON, SELENOS, SEMA3D, SERINC1, SERINC3, SERPINA1, SFI1, SFN, SFT2D3, SFXN1, SGK1, SGSM2, SH2B3, SH3BP1, SH3KBP1, SH3TC2, SHCBP1, SHLD2, SHMT2, SIPA1L2, SKA3, SKP2, SLC11A2, SLC20A1, SLC20A2, SLC24A1, SLC25A12, SLC25A5, SLC25A6, SLC26A2, SLC31A1, SLC33A1, SLC35D2, SLC36A1, SLC39A8, SLC41A3, SLC6A14, SLC6A15, SLC6A6, SLC9A2, SLC9A7, SLCO1B3, SLITRK6, SLU7, SLX4, SMAP2, SMIM19, SMS, SMURF2, SNX25, SNX4, SORCS2, SOX15, SOX9, SPAG5, SPATA20, SPP1, SPRY2, SPTBN2, SPTLC2, SREBF2, SRP68, SRP72, SRPX, SRSF4, SRSF9, SRXN1, SSH2, SSRP1, ST6GAL1, STAC, STAT2, STAT5A, STC1, STIP1, STRA6, STRAP, SUCLA2, SUMF1, SUMF2, SVIL, SYNJ2, SYTL3, TAF2, TAF5, TANGO6, TAPBP, TARBP1, TARS1, TBC1D15, TBC1D9, TCAF1, TCF25, TCFL5, TCN1, TCTN1, TDG, TENT5B, TFAP2A, TFRC, TGFBI, TGFBR2, TGFBR3, THBS1, THBS3, THNSL1, THSD4, TIGAR, TIMM10B, TIMM17A, TIMP2, TK2, TKFC, TLCD1, TMC4, TMEM106B, TMEM123, TMEM126A, TMEM143, TMEM14C, TMEM185B, TMEM200A, TMEM230, TMEM35B, TMEM43, TMEM50A, TMOD2, TMSB4X, TMTC4, TNFAIP3, TNS3, TOMM20, TOMM7, TOP3A, TOP6BL, TP53, TP73, TPCN1, TPI1, TPMT, TPRA1, TPT1, TRAF3IP2, TRAPPC6A, TRIB3, TRIM13, TRIM16, TRIM6, TRIM65, TRNP1, TSC2, TSC22D1, TSC22D2, TSLIG3A, TSTD1, TTC17, TTLL1, UBA7, UBD, UBE2M, UBE2Q2, UBFD1, UCHL3, UGCG, UGDH, UGP2, UHRF2, ULK2, UQCRC2, UQCRFS1, USO1, USP11, USP39, UTP25, VARS2, VDAC1, VDAC3, VEGFA, VMA22, VNN1, VPS26B, VPS52, WASHC2A, WASHC2C, WDR19, WDR45, WDR5B, WDR6, WDR81, WIPI2, WRAP53, WWC3, XPC, XPOT, YARS1, YARS2, YBX3, YES1, YKT6, ZBED1, ZBTB8A, ZC3H10, ZC3H7B, ZFP62, ZFP91, ZMPSTE24, ZNF185, ZNF333, ZNF33B, ZNF362, ZNF367, ZNF550, ZNF554, ZNF655, ZNF76, ZNG1E
